Paper: PMC7679029
Gene lists read by software from the paper's tables and supplementary files (Rummagene). Names were converted to human gene symbols, whatever the organism studied; row order is not kept.

Column: oncotarget-11-4266-s002.docx-0-Gene_ID
Genes (56): BIRC3, BTG4, CAMK1, CAMK2A, CD14, CDK5R1, CDKL2, CDKN1C, CDKN2AIP, CDKN2D, CXCL10, CXCL11, DHRS2, FOSL1, GADD45A, GADD45B, GADD45G, GNG7, GZMM, IRAK1BP1, JAK2, JUN, MAP2K3, MAPK13, MAPK4, NDRG1, NFATC1, NFKB2, NOS3, NOXA1, PAK1, PI16, PLK2, PLK3, PMAIP1, PRKCZ, RAC2, RERG, RHOB, SERTAD1, SFN, SIPA1, TLR1, TLR10, TLR4, TLR6, TNFRSF10C, TNFRSF10D, TNFRSF19, TNFRSF8, TNFSF4, TNFSF9, TP53AIP1, TP53I3, TRAF5, VRK2
